Paper: PMC7762479
Gene lists read by software from the paper's tables and supplementary files (Rummagene). Names were converted to human gene symbols, whatever the organism studied; row order is not kept.

Column: aging-12-202251-s010.xlsx-Imprinted_regions-Unnamed_4
Caption: genomic regions [33] and of sex hormone-related genes used as background are reported in **Supplementary File 8**
Genes (27): ZNF331 FAM50B DIRAS3 IGF2R MAGEL2 GET1 ZNF597 PLAGL1 NDN GRB10 RB1 SNU13 ZDBF2 WDR27 INPP5F IGF1R PEG3 NAP1L5 GNAS TRAPPC9 SNURF SNRPN HTR5A MKRN3 L3MBTL1 MEST PEG10

Column: aging-12-202251-s010.xlsx-Sex_hormone_genes-Sex_hormone-related_genes_considered_for_enrichment_analysis_source_Singmann_et_al_2015
Caption: genomic regions [33] and of sex hormone-related genes used as background are reported in **Supplementary File 8**
Genes (71): ESR1 HSD17B4 CGA HSD17B10 TPH2 HSD17B8 GH1 KISS1 ESR2 HSD17B2 AR KDM6A INSR ERCC2 CYP21A2 SRD5A1 ALB PPP1R1B BMPR1A TBX3 SHBG RDH5 LEP AKR1C2 KISS1R NOS1 POMC AKR1C3 HSD11B1 HSD17B13 HSD11B2 AMH HSD17B14 HSD17B12 TTR LHB WT1 ERCC3 HSD17B6 NOS3 PROP1 SOX10 NR0B1 MKRN3 GNRHR NR3C2 LHCGR ATM SRD5A2 HSD3B1 NR5A1 ANOS1 AKR1C4 IGF1 SLC29A3 PPARA PRL TRIM37 HSD17B7 CYP19A1 HTR2A SOX2 HSD17B11 NR3C1 SRY CYP11A1 HSD17B1 HSD17B3 UTY IGF2BP2 HSD3B2

Column: aging-12-202251-s007.xlsx-females_saVMPs-UCSC_REFGENE_NAME
Caption: Figure 4A. We identified 809 and 12178 saVMPs specific for females and males respectively (**Supplementary File 5**)
Genes (279): GREB1L SDR16C5 SYT9 ARHGEF10 SDCCAG8 FOXA1 ADAM19 KCNJ6 ADGRL4 LRRK1 FBN2 EN1 PLK2 KCNH3 ESRRG ATP6V1C1 VGLL3 ARRDC4 NPY5R SEMA5A AMOTL1 RANBP17 DAAM2 SGK1 KNDC1 BSX KANK1 CAVIN3 CRYM RIMS1 DACT2 PAPLN ADRA2A LMX1B OPRK1 SMIM11 FLRT2 SLC6A1 DNA2 DLX5 FBXO17 PAPPA WIF1 GATA5 TECPR1 PTF1A TSPYL5 PRMT8 LRP1 NXPH2 GRM6 C8orf34 CLDN11 SOX17 SRRM3 EPB41L3 SP9 CCND1 TENM4 PGR DBX2 ADRB3 TMEM17 ADAMTS16 IRX5 NEUROD2 TAS1R2 LHFPL6 TSPAN11 DCBLD1 MUC12 SLC7A2 UNC5C TEF DPYSL2 FIGN UCP1 ALKAL1 RAB3B COL9A2 KCNK1 ECHDC3 KCNJ2 CHRNA4 EIF4B MRPL48 GRIN2B SNX31 ZNF69 BOC GDF15 LOX CNOT6 OLFM1 SSTR1 TTBK1 ANKRD44 KRT32 PDGFRA PLD5 ZYG11A EFCAB12 RXYLT1 NEBL LELP1 MEOX2 NEXN SYCP2L THEM4 MAL2 CRTAC1 VWC2 MSX2 COMP MTARC2 OVOL2 KCTD5 MMEL1 ST8SIA2 ASXL3 EXOC6B XKR6 PTGIS AVPR1A NKX6-2 VENTX SPOCK1 AGBL4 TLL1 CHST9 ATOH1 TMEM184B RYR3 SBSPON VSTM2A XKR4 TNS1 LRATD1 SLIT1 NFIX EVX1 C5AR1 ZNF878 ZIC5 GALNT17 PDE1C RSPO2 ADCY8 SALL3 LAD1 PRDM6 HS3ST6 OR6V1 COL4A2 MSC MYO5C FJX1 UNCX PRICKLE1 RAB32 RBP4 PTPN21 INHBB PPM1E CAMK2N1 CHL1 DDIT4 SAXO5 EPHA6 ABCC8 EGR3 PTPRG PDE3A PRR18 TRIM58 ZBTB8B PRDM13 ZNF835 DOCK1 CPEB1 LURAP1L ZNF782 MOXD1 GRIP2 FGF20 TMEM179 FAT1 GLT1D1 NTN4 ERICH6B TFAP2B CNNM1 DHRS3 TP73 CSMD2 FSTL4 CEP20 FOXE3 EN2 ZIK1 GAREM2 KRTAP17-1 NPY2R PHACTR1 BARX2 CLEC14A HOXD12 FBXO39 BARX1 LHX2 YPEL1 DUSP26 SMPD3 PLXDC2 IGDCC3 FOXQ1 EGFLAM PIEZO2 CCDC33 KLHL14 PACSIN3 ALX1 HOXB7 SFRP2 SHANK2 ADGRA3 NWD2 SIX2 KCNS3 CACNA2D1 SPEG WNK4 PPP1R14A KHDRBS2 OTX1 ZNF521 NXN ZSCAN1 CELSR1 PRSS12 CRHBP APOC1 ZFP2 PAX5 RXRA CDK5R2 TRPM5 SNPH HMCN1 HOXB13 MRAP2 DLGAP2 SCTR FAM43B POU4F2 ZIC1 FOXC2 TBX18 HOXD3 TBR1 BMP3 LAMA1 PHETA2 TACSTD2 RINL RGS17 ADAM11 MRM1 MINAR1 TMEM229A PRRT1 GRID2 HOXD10 TDRP NKX1-2 NRG1 FZD10 SOX8 KLF14
